Paper: PMC13618856
Source: Rummagene, which extracts columns of genes from supplementary tables. Genes are given as human symbols even where the study used another organism, and not in the table's order.

Column: v1.xml-Table_1-Gene
Genes (10): ACTB ACTG1 GADD45B HPRT1 PLK1 SDHC SLC2A1 TJP1 TNFSF10 ZNF768
